Paper: PMC12009404
Gene lists read by software from the paper's tables and supplementary files (Rummagene). Names were converted to human gene symbols, whatever the organism studied; row order is not kept.

Column: 41408_2025_1283_MOESM1_ESM.xlsx-Table_S6_--_SLL-Supplemental_Table_6_Association_between_pathogenic_variants_in_cancer_predisposition_genes_and_risk_of_small_lymphocytic_lymphoma; 41408_2025_1283_MOESM1_ESM.xlsx-Table_S7_--_DLBCL-Supplemental_Table_7_Association_between_pathogenic_variants_in_cancer_predisposition_genes_and_risk_of_diffuse_large_B-cell_lymphoma; 41408_2025_1283_MOESM1_ESM.xlsx-Table_S8_FL-Supplemental_Table_8_Association_between_pathogenic_variants_in_cancer_predisposition_genes_and_risk_of_follicular_lymphoma; 41408_2025_1283_MOESM1_ESM.xlsx-Table_S9_HL-Supplemental_Table_9_Association_between_pathogenic_variants_in_cancer_predisposition_genes_and_risk_of_Hodgkin_s_lymphoma; 41408_2025_1283_MOESM1_ESM.xlsx-Table_S10_MCL-Supplemental_Table_10_Association_between_pathogenic_variants_in_cancer_predisposition_genes_and_risk_of_manle_cell_lymphoma; and 5 more
Genes (19): ATM BARD1 BRCA1 BRCA2 BRIP1 CDKN2A CHEK2 MLH1 MRE11 MSH2 MSH6 NBN NF1 PALB2 PTEN RAD50 RAD51C RAD51D TP53
